Gene lists read by software from the paper's tables and supplementary files (Rummagene). Names were converted to human gene symbols, whatever the organism studied; row order is not kept.

Genes (6): CEPT1 PLPP3 ETNPPL PLA1A LPGAT1 PCYT2
Column: mmc2.xlsx-Sheet1-Gene

Paper: PMC12098131
